Source: Rummagene, which extracts columns of genes from supplementary tables. Genes are given as human symbols even where the study used another organism, and not in the table's order.

Genes (66): SMC2, CENPE, NEK2, KIF23, CDKN1A, TPX2, SPRR1A, SNRPE, CCNB2, IL1A, PFDN1, CCNA2, CRABP2, CENPF, S100A6, H2AX, PLAU, DSP, SERPINB13, ETS2, KRT6B, HAT1, NASP, RRM2, SERPINF1, GJA1, MAD2L1, SRSF3, ITM2B, COL17A1, BTG2, MTSS1, LSM6, PCNA, PBK, SFPQ, TOP2A, NUF2, KIF20B, FGF11, CCNE2, NDRG1, PTTG1, KPNA2, KLF4, CYP3A4, TSN, SNRPD1, AKR1C1, BUB1B, KRT5, LAMC2, RPA2, KRT6A, RAD21, FABP5, SPRR1B, JAG1, NPM1, BUB1, GJB2, BTG1, LAMB3, SMC4, RRM1, MCM7
Column: pone.0023849.s004.xls-GO_profiles-Unnamed_2
Caption: processes, we performed High-Throughtput GoMiner analysis (Table 1, the related genes were listed in **Table S2**)  The genes involved in significantly changed GeneOntology categories in BEAS-2B, NNK-BEAS-2B and H157 compared to NHBE cells. (XLS)  Click here for additional data file

Genes (1563): FUBP1, NOTCH1, LSM2, GZF1, ANXA8, NRBP2, UBE2V2, CBY1, TUSC3, NCK1, CTSO, AQP3, DHX58, CD24, CRKL, MPPE1, KRT8, MPZL2, COMMD4, POLR2K, AP4S1, TSPAN17, H2AZ2, HLA-DOA, VIPR1, FOXM1, SAA2, POMZP3, MAOA, DMRTB1, JUP, MAPRE1, RYR2, SESN2, PGF, EEF1AKMT3, H2AX, SUSD6, NFE2L2, ACSS2, HMGCS1, EFS, MTSS1, SLC22A16, AKR1B1, SLC2A1, MME, CETP, MDH1, SLPI, PSAP, CD44, IVL, CKAP2, LTBP1, ARHGAP32, SPRR1B, KNG1, RPL4, ACD, CHORDC1, ANXA1, KPNA2, CCNF, OAZ1, CCT3, EBP, PPP1R14C, COL1A2, BAG5, TAF15, PTGS1, ACO2, SERPINA4, IRAK1, GLE1, C12orf75, WNT5B, FOXO1, LURAP1L, SEC11C, KLHDC8B, HARS1, HPX, PRPH, TKFC, HMGN2, EZH1, JAKMIP2, SERPINB9, ARL6IP6, TMEM230, BCL6B, UNC13D, GRN, CENPF, DCK, POMC, NIPBL, FLOT1, HOMER3, TNFRSF1A, SERINC2, LYPD3, MTMR1, IFT172, APOD, AXIN1, HLCS, NENF, GLYATL1, FASN, CALB1, CTSB, KRT18, PIGU, SLC25A6, H6PD, SPRR1A, COPRS, TXNRD2, CGGBP1, API5, CORO1A, ACIN1, NRP2, SYT1, PRPF19, THBS3, FEM1B, CLDN11, DYNLL1, PLCB4, COL4A4, DNAH1, EMP1, PCK2, NCKAP1, P2RY10, ANOS1, S100A9, MRC1, POLM, XRN2, ADCY3, SLC38A2, LDHA, AMACR, MAGEA2, TBC1D10A, RNASEH2A, ATG4A, MIS12, GPR17, ADGRF4, AK5, FBXO5, IFITM1, EPB41L2, GNA15, BRIP1, TMA7, ALDH4A1, VAMP8, KLHL23, CDCA8, CALM2, PFDN5, APOF, MOSPD1, TIPARP, CMAS, PTPRM, MGLL, PDE7A, DDX46, PBK, HMGCR, PAX9, ETS1, ANXA13, ABT1, YWHAE, DCAF7, SDHA, CUL7, UFM1, PDCL3, BCL2A1, CXCR6, ARPC1B, STMN3, WTAP, GCNT3, CDC23, INPPL1, BUB1B, ICMT, NRAS, ZEB1, ZNF41, KRT23, TBXAS1, RPS10, AKR1B10, CDK2, OAZ2, NPPB, SUMO2, MSH3, IGFBP2, CD55, PTBP1, CERT1, PPP1CC, SNRPN, CIAO3, PCMTD2, PSMA3, RIN1, SNRPG, TIMM23, PTPN6, XRCC6, EXOC2, AURKA, ZNF165, KCNJ1, TREM2, NDEL1, SCN1B, KIF4A, FGFRL1, APBB1, SNRPE, CEACAM6, TPGS2, EFNA3, RPL3, FADS2, CRIM1, GNG11, DDIT4, GSN, CBX3, IMPA2, HLA-C, CLIP1, MRPL21, SH3GLB2, PGBD1, SRSF8, NUDT21, FLYWCH1, COQ10A, MMAB, MMP9, SLC6A15, PPFIBP2, NDUFC2, STX7, HERC1, PLCH2, PPL, IRF6, CEP55, ELAVL4, CNGA1, NKX3-2, PIP5K1A, CNN3, KLHDC3, NQO1, ABRAXAS1, TIMP2, GALNT13, SNRPB2, IRF5, HSD17B1, S100A6, IGSF1, SNX29, APOBEC3B, TUBB6, GSK3B, MRPS21, DNAJB5, CD58, JUNB, TSPAN8, PACSIN2, RAPGEFL1, CDH15, EIF5A, HBE1, EEF1E1, SHC1, PLA2G2A, PLAUR, PLD2, PRPF3, GAB1, ROBO4, GRB14, KRT75, TMSB4Y, PPM1G, CAVIN1, ILF2, LDHB, RBM38, AHNAK, ZDHHC2, UPF2, CCNG1, UBAP1, MAP1A, LRP1, HSPE1, HMMR, IFIT1, PTTG1, EMC3, SPRR3, MRPS18A, BRCA1, SLC2A4RG, FAT2, RPS21, PRODH, TMEM8B, HAUS8, EEF1G, OAS3, MTUS2, EPDR1, PTPRF, SPCS3, ATOX1, THEMIS2, KRT19, SCAMP1, EPHB1, PLOD2, CGN, MED16, IGFBP3, MLLT10, CRIP1, CALML5, MFAP3, NDUFA6, C1S, HSPA4, RFC3, AQP5, MSH2, SUPT16H, RRM1, ETS2, WIPI1, TBC1D1, GLO1, ALG8, VBP1, RHOA, HNRNPDL, RCBTB2, KCNN3, DNAJC8, RNF4, NHP2, COL5A2, AKR1C1, SGO2, LGALS1, EMD, COL4A2, TMEM131L, E2F2, SCD, BLTP2, HDAC7, KRT13, MCM2, ULBP2, PELI1, CA9, ARPC4, ZWINT, PSIP1, RSL24D1, SLC25A36, ABHD16A, SFN, ANKRD36B, ZNF346, CSTA, PPARG, SRF, DAB2, XRCC4, PSMF1, CETN2, SOX9, TNNT3, HNRNPAB, AREG, GSTT1, PI3, CRYAB, BAG1, NCAPD3, MGST1, CELA3B, MED26, ITGB4, FMO5, POLR2F, PRTFDC1, SSBP1, PFN1, NDC80, RPA3, KLF7, IL1A, RNASE6, MYCN, SUMO1, SPON2, ITIH2, SCARB2, SLC35D1, SEL1L3, PAWR, CCPG1, CA12, SOD1, DAD1, POR, PSMC6, TTC39A, DIRAS3, PSMD6, DGKG, HNRNPLL, SERPINB2, RP1, B4GALT5, BPIFA1, GOLM1, RPS4Y1, GJB5, SEMA4B, HNRNPA2B1, CDK5RAP2, ANPEP, UGT1A9, TMEM45A, GNPAT, MCF2, DEXI, PRELID1, ITGB3BP, MANBA, PSMA7, LASP1, SERPINF1, IFT25, DOCK3, CSE1L, TMEM98, OR7E24, CD81, DCAF13, SRSF3, GALNT10, PDP1, EIF2S2, SKA2, NCEH1, ELP1, FOLR3, RALY, COMMD8, STMN1, PLA2G4B, MACROD1, KLF6, RAD1, TNFSF9, COL7A1, CASP1, GINS2, EEF1A1, RPL10, GCLC, CD63, SRXN1, EMILIN1, BCL11A, CTBP2, ZFPM2, ITGA2, FKBP1A, RNF145, ECM1, GTF2A2, WNT7A, POLA1, EHMT2, CDKN1A, LOX, CCDC69, MRPL12, TMEM97, APOH, GNG10, DPM1, PHF20, LAP3, ID2, MX2, UBE2C, TGM1, COPA, UBE2T, ING1, CCT8, GDF3, ACR, NXPH2, FRG1, CHD1L, NYNRIN, CTNNBL1, CCL1, HOXD9, IER3, AVPR1A, PRDX2, PSMC3, LIMA1, GPNMB, TXNDC2, RGS13, LITAF, PKP1, MAP4K5, IDH3B, THOC5, KDR, NCF2, RPS23, MRGBP, BNIP1, SLC22A3, C5, ADCYAP1, SRSF2, GLYR1, TDRKH, CCNA2, DNAJB9, HELLS, MXI1, NOP14, CDK6, NR2F2, SOS1, PPARGC1A, ATN1, EPCAM, ADRM1, MAST4, KCNK6, MAPK6, PLK1, KCNC1, MFAP2, CDC123, KLF4, ATF3, PTGES3, SPAG1, LRRC3, COQ6, DEK, APAF1, TNXB, BCAP31, CGRRF1, ARL4A, MRPL48, ACE2, MRPL45, ELF2, GP2, EID1, SULT2B1, HSD17B10, KCNV1, NDUFB9, MELK, CIC, KHSRP, NAGA, GZMB, AKR1C2, SLC44A1, TFDP3, CXCL8, VAPB, ATP5MC3, BUB1, BDKRB2, SGTA, ATP1B4, ATP10B, ELOVL2, GLMN, C5orf15, CDKN2B, SOX12, CERS2, NXN, UTP11, INTS7, DBI, WFDC2, ELOC, ISL1, RAPGEF4, CYP1B1, NSD2, COPS7A, PNRC1, PTGS2, ARSF, RBMX, UCP2, DSP, PTN, SMPDL3A, HNRNPA1, CAMK2N1, GYS2, SLC31A2, STMN2, ESRP1, RGS10, NR4A1, TXNDC9, ZFR, KLF13, LGALS3, MYL9, CAMK2D, PON3, MRPL50, CYB5B, NSDHL, ADCY9, KRT16, CTAG1B, DDX54, RBM3, DPP7, MAL2, ZFHX3, SF3A3, TPT1, KLK5, HSPA13, RABEP1, CD1B, ECI2, AURKAIP1, CEP20, PDE4B, ROBO1, GINS3, NRG2, CD79A, ADISSP, UBD, EBNA1BP2, RPN2, SPOCK1, CPT2, IGF2R, LSM3, BTK, AHSA1, FOSB, TOMM34, CBX1, ACSL1, ARHGAP15, EIF4E2, CCN1, GJB2, SERPINE1, MRPL42, TP53TG3, HSPB8, SMC2, ARAP3, SRSF11, MRPS2, ACTA1, MT1E, DTYMK, SERPINB3, FXYD3, PFAS, POLD4, NMB, BBS2, PLK4, TYMS, UBOX5, UGCG, RACGAP1, KCNA3, MCAM, TRAF3IP2, LGALS3BP, ROMO1, JUN, SNRPB, PDXP, TFPI2, IL1R1, SGO1, NHSL3, S100P, NEURL1, SET, FHL1, RUNX2, NDUFS3, AXL, NASP, TPRKB, CD1C, CENPA, KLKB1, RACK1, PHLDA3, CLPP, PRKACA, PRICKLE2, PLN, PSMA2, SSR1, NPM1, TOP2A, SAGE1, TSPAN5, UPK1B, KHNYN, CDCA3, JTB, ARID4A, GNPTG, ITM2C, HOXB2, CYP21A2, GADD45G, SAMD14, NT5DC2, G3BP1, PLCB2, TMEM154, HOXB3, RPS6, ILRUN, BCAT1, IPO9, UBA2, MLPH, DHFR, JAG1, BRK1, CDT1, IFI6, HSPH1, MRPS24, PNPLA2, CYC1, PBX2, RAD50, ADH7, ANXA5, TIMP1, FHOD1, NOP56, CCN2, MRPL36, MED10, PCBP2, UBXN2B, AKAP17A, MRPL19, WASL, STK38L, THBS1, HSPA9, SURF4, TRAF1, PRPSAP1, CMSS1, FBXW7, HDAC3, MAD2L1, PA2G4, SEPTIN4, NAMPT, LAMP3, NUP37, STK3, TTK, HAT1, CDK5R1, KCNN4, PGM2, STRADB, KCTD12, IK, EPB41L4B, NUCLEOLIN, TENM4, MRPL22, DYNLRB2, PTPRT, MCM7, STK24, PRPSAP2, LAMC2, IRF4, CNTN1, CXCL3, ESPN, FRMD4B, CELSR2, EVPL, GMNN, ERGIC3, AMOTL2, KRT5, SHISA5, RBM14, TCIM, HCRTR2, RNF6, DLL1, XPO1, MAT2B, CHST2, DCN, EXTL3, NECTIN1, CDIP1, MTA2, ISG15, WWC1, FABP5, NUP88, NAT8, CDK10, NUDC, KRT4, UBE2K, HDAC2, PLEKHH3, ALB, RPL23, FAU, HCFC1R1, BSCL2, TENM2, EHF, POU5F1, SGCE, ITGA4, STIP1, RPA2, OLFML2A, MOG, CA2, CTSF, PSMC4, PDK4, IER5, DIDO1, INTS13, TRIM29, KRT10, PTPA, CYLD, FLRT2, AKR1C3, GJA1, BAZ1A, HIF1A, CRABP2, PCCB, BCL11B, FAM89B, AP1G1, AGPAT1, IDH3G, SPRY2, H4C3, PTPN1, NPLOC4, DKK1, COL13A1, SHC2, IL7R, TNFSF13, HIP1, TTLL1, NMI, COXFA4, EPS8L1, UGT2B17, CIDEA, TSEN15, TK1, PNLIPRP2, MRPL1, RPL22, FADS1, SERPINH1, CDC20, DOCK9, SURF1, RHOB, CENPN, DKK3, DHX40, NEDD1, TGOLN2, SMC1A, TMSB4X, MYOZ2, CSNK2B, COL4A5, KRT14, ZBTB25, PPP2R5C, BCAS2, TMA16, BFSP1, TBC1D22A, BRIX1, KRT31, HDGF, IL10RA, DLG2, MGME1, PSMD1, CTRL, ALOX15B, CCNB2, FOSL1, BICD2, BASP1, IL1RAP, DSC3, E2F6, CIBAR1, F2RL1, PROS1, RRP1, KLF2, MYC, TULP2, TFCP2, NFU1, ASF1B, MN1, NUP50, SLC43A3, TUBA1A, RARS1, PDSS2, SPARC, PALMD, TMCC3, ALOX5AP, POLE, COL10A1, TERF1, CARD18, PTTG1IP, UNC5B, UAP1, NFE2L1, PLPP2, SLC25A4, UHRF1, NAPG, AUTS2, LAMA3, HK2, FAM50A, PARK7, MRPL37, AMOTL1, PRDX1, PDE5A, INHBB, SHROOM2, TLR2, IGF2, IL10RB, ZNF185, CACNA1A, PNN, PRELP, STAU2, CYP2S1, CCL21, SAT1, CYP2A6, NRIP1, CKLF, DNAJA1, SLC26A2, TBCD, CNOT9, KLRC3, BCL6, CLPTM1L, COQ2, ANTXR1, PARP1, SMS, SNRPD1, TARDBP, MSMO1, H3-3B, ARSJ, TIMM21, CTDSP2, ASXL1, SCEL, IMPA1, MUC3B, RAB40C, OVGP1, SLC1A5, SP100, INHBC, VAMP5, AP1S2, ALDH3B2, RND3, HAPSTR1, FRMD6, CANX, CLK1, SMC3, CAV1, MRPL33, BUB3, ITGB7, GHRH, HSPA8, SGK1, CLDN2, POLD3, MRPS23, PRNP, KRT6A, RCAN1, USP43, SSH2, HNRNPH1, NUP62, MZT1, HSPD1, RASSF1, RBBP4, TIMM10, KCTD4, HAPLN1, RIPOR2, FH, TP53RK, SNCG, FTH1, PHF19, CEBPD, TCOF1, IFI16, ANKRD10, SERPINB13, NIPSNAP3A, THNSL2, SEC62, ACTB, RCC1, CTNNAL1, ACP6, RUVBL2, S100A2, RIGI, XRCC5, MOCS2, DHODH, SPA17, ODC1, CTNNA2, HSD17B11, FOSL2, RFX5, SLC25A13, RBP1, TXNRD1, MYOM2, RHCG, S100A11, TP63, CCDC34, EXOSC8, SACK1D, CHAF1A, LLGL1, RPS4X, DLGAP5, ABCD1, SLC7A11, SYNGR2, CAV2, PHC1, DNM1L, ASAP1, CD3G, ANXA3, YBX1, PLGLB1, ZC3H13, AADAC, WASHC3, DYNC2I2, CYTH3, ITM2B, CBX6, PAMR1, PRIM1, TOM1L1, PAX8, NUP153, B4GALT1, BIRC5, VIM, IL1B, HAS3, SRD5A3, SSBP2, HNRNPUL1, CMKLR2, MPO, TRIM28, EDN1, CDC45, ANP32B, MRPS35, VWA5A, PHLDB2, ETV5, CFAP36, CYLC2, BLVRB, PABPN1, DUOX1, ADAM11, CENPE, RAB38, POLE3, TEX10, LDLR, UPK1A, SLC30A1, SPINT2, NOL11, SLCO2A1, PDE6D, TMEM40, DGKD, TMEM101, PON2, NUF2, BTG2, ADGRG1, L1CAM, OLFM1, RTN4, EIF2B4, CYP4F8, PERP, PIH1D1, CLMN, ERO1A, PPIH, FZD8, AKAP12, NOX4, ASNS, PLXNB1, VARS2, F3, FSTL3, GNAI1, CYP2C8, KIF23, GPRC5A, QSOX1, BAG2, RHOF, POLA2, HTATSF1, C2CD5, ENO1, NUDT3, NAP1L1, RAE1, SF3B4, LIPG, IGFBP7, ATAD2, PRSS12, FN1, AOPEP, UCHL1, NPR2, LSM6, FANCD2, LDB3, TNFSF10, B3GNT3, KHDRBS1, PHB1, NME1, TTLL3, PSMB7, PLTP, RFX3, LTBP2, CHEK2, CPAP, HLA-F, PNPT1, EGFR, SUGCT, WDHD1, KLF8, MEF2B, FGFBP1, DNMT1, GNL2, GKAP1, HAUS5, MYL6, PTMA, ITFG2, MCC, TAFA5, DDR1, EPPK1, FST, MALSU1, SEMA3F, MFAP4, MED21, CHCHD2, GNAS, SV2B, SPAG5, BCL7A, GPN3, CES2, YKT6, MMS19, CCL20, FAM111A, PDZK1IP1, EIF4EBP2, CREG1, H1-0, ARHGDIB, AKIP1, ID1, SEMG1, SLC17A7, ALOX12, MRPL40, ITPR1, SNRPF, CEP152, NUP155, RAB3B, ST6GALNAC4, CDK4, SLC2A9, GAS2, SHCBP1, MAFK, G3BP2, ATIC, CFAP45, CPA1, FKBP9, DCBLD2, TFDP1, BIN3, KRT32, SIX2, TMLHE, RAB4A, HIPK3, PSMB6, BSG, ADARB1, CDKL3, EPAS1, DAP, TSLP, CCT5, STK35, SLC67A1, DUSP1, ZCRB1, SMARCE1, RFC1, SPINK5, GNAZ, TPM2, GFPT2, PNKD, DIO2, TDRD7, DSG3, TNFRSF21, GTF3C4, DTX2, GSTA4, RMDN1, THBD, ULK3, ST6GALNAC2, NELL1, CDKN2D, HMGB1, NBL1, PLPP7, AP2A2, ALDH3A2, AGL, RBM22, GALNT5, HDAC1, RALGAPA1, AP1M1, SNRPA, MYOF, CFL2, MLLT11, COPS5, VPS45, ADM, ANKRD33B, SERPINB7, MVD, NNMT, FYN, DUSP7, CPA3, LOXL2, PDPN, SRSF10, ADAM9, TACC1, KRT6B, HNF4G, WSB1, LAMB2, ZNF384, NKX2-1, ABLIM1, ADNP, FRS3, SKA3, CLPB, TTLL5, CXCL14, NLRP2, PRKX, FLRT3, TKT, PCMTD1, KGD4, MAB21L2, GOLM2, HAO1, PXMP2, BTN1A1, RAD21, MED13, PALM2AKAP2, KRT7, KIF2C, ANKRD40, XBP1, UBE2D3, RREB1, TIMELESS, CYBA, TCF20, KPNB1, SLC17A3, ABHD12, LRMDA, ST8SIA2, FEN1, S100A8, KIFC2, NDRG3, CD68, SZRD1, ADAMTS1, TNFAIP2, DGKA, CYP3A4, PSMD14, KIF1A, EIF4G1, PLS3, HNRNPR, DBT, RNFT1, TRPC3, TM4SF5, NUP93, GUCA1C, TM7SF3, ALDH6A1, HLA-E, SERPINB5, NDUFA2, BTG1, LGALS7, TPX2, KCNS3, PCLAF, FGFR3, KIF20B, DDX47, BNC1, SLC16A3, UBE2S, WARS1, IL1RN, GLRX, RRM2, PCNA, STUB1, ABCA12, LAD1, GTSE1, RAB5IF, OBSL1, NUCKS1, ACAT2, HSPG2, SFPQ, TSC22D3, CCNE2, LPCAT1, KLF5, STK10, RRP15, TCF19, LRRC41, IAPP, PRICKLE1, LMAN1, SCRIB, CPVL, SPDL1, CDCA7L, DTNBP1, MED27, MT2A, UBQLN2, DMKN, FDPS, CLIP2, HMGCL, TSN, TNFRSF6B, LY6K, APOA2, NDRG1, CRYGA, CCZ1, ARHGEF4, EIF1, ENTPD3, MCM4, LTA4H, FGF11, CDH1, ACOT9, CSTB, DHCR24, TNFAIP3, ARL6IP1, MFN2, FDFT1, HYLS1, STAT1, KRT1, TMED4, EMG1, NEK2, ATXN7, NUSAP1, HIGD1B, EGLN3, VIP, STARD3NL, RIPK3, LAMB3, FRMPD1, MAGEF1, PLAU, TACC3, CYTH2, CENPU, RBBP7, PYROXD1, ALDH2, ALDH3A1, PFDN1, NECTIN4, MCM3, SMC4, PARD3B, MARCKS, KCNJ2, HSPA14, COL17A1, CASP5, LY6D, CDX1, RHAG, CALCR, SULT1A3
Column: pone.0023849.s003.xls-Sheet1-Unnamed_4
Caption: analysis. The complete gene list and related ratio data are provided in supporting information (**Table S1**)  Classification of 1,688 regulated genes among BEAS-2B(B), NNK-BEAS-2B(NB) and H157(H) compared to NHBE(N). (XLS)  Click here for additional data file

Genes (298): UNC5B, NDUFS3, TERF1, GTSE1, NDRG3, TACC1, ALOX12, BRIP1, KPNB1, ASXL1, P3H2, AGPAT1, MLPH, BCAT1, TRAF1, BCL6, RPL22, PRPSAP2, CASP5, FADS2, ETS1, MCM4, TFDP3, ZFPM2, ADAMTS1, CDK10, TIMP1, CYC1, ARPC1B, AP1M1, CD1B, KCTD12, NUP62, EIF4EBP2, VIPR1, NCK1, LDHA, CTBP2, CORO1A, PCCB, HNRNPH1, AKAP12, ACSS2, CDKN2B, HDAC3, PLA2G4B, IPO9, CIDEA, MRPL36, SLC26A2, NUP93, GTF3C4, MVD, FDFT1, ALG8, GADD45G, RHOF, YBX1, PTPA, BIRC5, CCNF, CDCA8, ATP5MC3, EEF1G, RBBP7, SERPINH1, PCBP2, FOXO1, C5, CD58, POLM, LIPG, MRPL19, NLRP2, HNRNPDL, KCNN4, DGKD, CCT3, HNRNPA1, HDAC1, AP4S1, CDC45, UHRF1, TIMELESS, H1-0, SIX2, CCNG1, FEN1, QSOX1, E2F2, MAFK, DCBLD2, IAPP, CPVL, PTPN1, APBB1, PFN1, CD1C, PRPF19, SNRPB, PARP1, AXIN1, MAPRE1, GFPT2, HNRNPUL1, TXNRD2, NSD2, CHAF1A, TARDBP, BTK, LSM2, TEX10, C1S, SUMO2, MCM2, FH, EBP, MRPS2, GRN, STK35, PLK1, EIF5A, HSD17B10, CCL20, TNFRSF6B, CCT8, KRT8, CENPA, SPINK5, NDUFC2, PLAUR, EIF4G1, DIDO1, EDN1, PHB1, PLK4, HNRNPR, CGRRF1, HOXB3, SMC1A, IRAK1, NR2F2, UNC13D, MRPL22, NUP50, PGM2, CDC23, WFDC2, KRT1, ECI2, IDH3G, PSMC3, DBI, DTYMK, MT2A, SPAG5, PSMB6, PAWR, PACSIN2, CDK2, LLGL1, DAD1, TRPC3, DUOX1, POLA1, PLOD2, OAZ2, UBD, RBM3, IL1B, KLHDC3, POLD3, CYBA, TIMM23, PGF, SSR1, SNRPA, SGK1, CETN2, PTTG1IP, TSPAN17, UCP2, FDPS, FOSB, IRF4, UBOX5, DNAJA1, RACGAP1, ALOX15B, PALM2AKAP2, PIGU, DHFR, SDHA, STK10, CDKN2D, VIP, TNFSF13, TOMM34, HELLS, HIPK3, PTGS1, NUP153, SNRPB2, XRN2, HDGF, SET, SUMO1, FHOD1, PDXP, TFCP2, IL7R, GAS2, ZNF165, HLCS, LOXL2, CD3G, KIFC2, DAP, GLMN, SRSF2, TK1, PHF19, CYTH3, UBE2C, CDC20, CDK4, KIF4A, IER3, XRCC6, EGLN3, POLR2F, TCF19, VPS45, GLO1, LGALS7, PPP1CC, USP43, COL1A2, FBXO5, HARS1, PARK7, CCT5, NSDHL, DHODH, ETV5, APAF1, PTBP1, PFAS, CBX6, PTN, MXI1, ST6GALNAC4, EHMT2, SRSF10, SHC1, TLR2, HTATSF1, SGTA, SLC16A3, ING1, B4GALT5, RAD1, COL4A2, DNMT1, NKX3-2, PPM1G, MTMR1, POLE, MAT2B, MED27, TMLHE, BCL2A1, MPO, TNFSF9, CASP1, CAVIN1, THBS1, SOX9, HDAC7, AXL, HMGCR, PSMF1, FUBP1, TNFRSF21, MRPL12, POLA2, TNFRSF1A, RFC3, KLK5, LASP1, CLPP, POLE3, LDLR, MSH2, PBX2, TREM2, CD55, B3GNT3
Column: pone.0023849.s005.xls-CDK1-Changed-Genes-DG_txt_over-Unnamed_2
Caption: groups D and G that are related to changes associated with transformation by NNK (**Table S3**)  The NNK-specific groups' GeneOntology categories and related genes. (XLS)  Click here for additional data file

Paper: PMC3161069
